Paper: PMC7898769
Source: Rummagene, which extracts columns of genes from supplementary tables. Genes are given as human symbols even where the study used another organism, and not in the table's order.

Column: 13100_2021_Article_235.nxml--Antigen
Caption: Technologies, cat. No 07800. Cells were subsequently stained as described in the panel (Table **1**)  Fluorophores for B and T cell panelCD19CD43CD3CD4CD25CD44CD62L
Genes (5): CD19, CD44, SELL, CD4, SPN
